Gene lists read by software from the paper's tables and supplementary files (Rummagene). Names were converted to human gene symbols, whatever the organism studied; row order is not kept.

Genes (7): RPS13, RPS20, RPS19, RPS17, RPS18, RPS16, RPS15
Column: KPSB_20_2574391.nxml-Table_1-Number_1

Genes (9): RPS24, RPS29, RPS25, RPS21, RPS26, FAU, RPS23, RPS27, RPS28
Column: KPSB_20_2574391.nxml-Table_1-Number_2

Paper: PMC12588610
